Paper: PMC2834616
Source: Rummagene, which extracts columns of genes from supplementary tables. Genes are given as human symbols even where the study used another organism, and not in the table's order.

Column: 1752-0509-4-10-S3.XLS-SNPs_on_TFBS-SNPs_on_TFBS_of_160_SZgenes
Caption: SNPs on the SZmiRNA target sites of 7 SZGenes, 14 SNPs on TFBSs of 1**3**  Additional file 3SNPs on TFBS, miRNA sites and miRNA genes. This file includes the potential functional SNPs on TFBS, miRNA sites and miRNA genes  Click here for file
Genes (13): TRMT2A, MARCO, DAOA, FXYD2, IL3, NR4A2, SYNGR1, TBX1, GRM7, NRGN, NOS1, IL18, RANBP1

Column: 1752-0509-4-10-S3.XLS-SNPs_on_miRNA_sites-Unnamed_1
Genes (7): PIP4K2A, BDNF, GCLM, EGF, PLXNA2, GRM7, NR4A2

Column: 1752-0509-4-10.nxml--Taxonomy_conservation
Caption: We obtained 3**2**  FFLs among TFBSs, SZmiRNAs and schizophrenia genes (SZGenes)NFE2L1, MAFGNFKB1, NFKB2ZNF238IKZF1EGR1, EGR2, EGR3, EGR4MZF1POU2F1; POU2F2CREB1, ATF2EBF1RESTAHR, ARNTTCF3, TAL1NR6A1POU6F1PAX4BACH2CEBPAFOXC1PAX5BACH1, BACH2POU2F1, POU2F2
Genes (9): NR6A1, AP4M1, AOPEP, NFYC, WDR82, CTDSP1, FSTL1, HNRNPK, MCM7

Column: 1752-0509-4-10.nxml--SZGene
Genes (16): TSNAX, GRIN1, PDLIM5, NR4A2, EGR3, GAD1, ARVCF, MTHFR, HTR4, GRM7, NTNG1, NEUROG1, YWHAH, DRD2, RTN4, BDNF

Column: 1752-0509-4-10.nxml--TF_symbol
Genes (12): CEBPA, POU6F1, IKZF1, FOXC1, REST, EBF1, BACH2, ZBTB18, PAX5, PAX4, MZF1, NR6A1
